Paper: PMC8788068
Gene lists read by software from the paper's tables and supplementary files (Rummagene). Names were converted to human gene symbols, whatever the organism studied; row order is not kept.

Column: 13058_2022_1502_MOESM1_ESM.docx-2-Gene_symbol
Caption: of The Cancer Genome Atlas (http://cancergenome.nih.gov). To assess correlation between breast cancer subtypes and KRT**1**  Additional file 1. Additional file of KRT13 promotes stemness and drives metastasis in breast cancer through a plakoglobin/c-Myc signaling pathway
Genes (35): PHB2, LMNA, KRT7, JUP, DHX9, RPL28, PRKDC, KRT8, KRT17, RBM14, TCP1, KRT6A, KRT9, RPS13, RAN, RPL3, VIM, KRT19, DSP, RPS3, HSPB1, NUP188, ABCD3, RPL11, KRT14, RPS11, KRT16, RPL7A, KRT1, ATP5F1A, KRT6B, TUBA1B, RPL13A, HSPA8, KRT18
